Paper: PMC12362784 (part 2 of 2)
Source: Rummagene, which extracts columns of genes from supplementary tables. Genes are given as human symbols even where the study used another organism, and not in the table's order.

Column: ADVS-12-2502740-s001.xlsx-NB-4_DEGs-Realgar_vs_NaOH
Genes (775): ABCA7, ABCB8, ABCD1, ABRACL, ACAT1, ACP5, ACSL1, ACSL5, ACTN4, ADAM15, ADAM8, ADCK1, ADD2, ADGRG3, ADGRG5, ADRM1, AGTRAP, AIMP1, ALAS1, ALDH3B1, ALOX5AP, AMPD3, ANKLE1, ANKMY1, ANKRD24, ANKRD33B, ANTKMT, ANXA3, ANXA7, AOC1, AP5Z1, ARFRP1, ARHGAP15, ARHGAP4, ARHGAP45, ARHGAP9, ARHGDIB, ARHGEF1, ARIH2, ARL8A, ARRDC4, ART3, ASB2, ASCL2, ASF1A, ASNS, ASPNAT, ATAD3A, ATAD3B, ATF5, ATG16L2, ATG7, ATP13A1, ATP23, ATP5ME, ATP6AP1, ATP6V0B, ATP6V0C, ATP6V0E1, ATP8B4, AVPR2, AZU1, B3GNT7, B3GNT8, B4GALT5, BAX, BCAP31, BCKDK, BCL2A1, BCL2L11, BCL3, BHLHE40, BID, BIRC3, BLVRA, BMAL2, BOLA3, BOP1, BPI, BUD23, C11orf21, C11orf71, C16orf54, C19orf38, C1RL, C1orf162, C3, C8G, CACNA2D4, CALR, CAMTA2, CAPN11, CCDC102A, CCDC174, CCDC57, CCDC59, CCDC88B, CCL2, CCL23, CCND1, CD14, CD300LF, CD38, CD46, CD52, CD59, CD63, CD74, CDA, CDC34, CDHR1, CDK6, CEACAM6, CEBPB, CEBPD, CEBPE, CEBPZOS, CEL, CENPV, CEP70, CHCHD10, CHKA, CHMP6, CHPT1, CILP2, CIMAP1B, CIRBP, CISD3, CITED4, CLCF1, CLCN7, CLEC5A, CLEC7A, CLIP4, CLMB, CLTCL1, CLUH, CMIP, CMSS1, CNIH4, CNKSR1, CNPY2, COL4A2, COL4A3, COL9A2, COMTD1, CORO2A, CORO7, COTL1, COX17, CPM, CR1, CRACR2B, CRELD2, CSF1, CSF2RB, CSK, CSTA, CSTF2, CTSA, CTSD, CTSG, CTSL, CTSZ, CTU2, CXCL8, CXCR2, CXCR4, CXXC5, CYBA, CYBB, CYFIP2, CYTH4, DACH1, DAGLB, DAP3, DAPP1, DBN1, DBNL, DCSTAMP, DDIT3, DDRGK1, DDX10, DEFA3, DEFA4, DENND1A, DENND3, DENND4B, DESI1, DGAT2, DHRS9, DHX34, DHX37, DLL4, DMAC1, DMXL2, DNAH14, DNAJB11, DNAJC10, DNAJC2, DNAJC3, DNAJC30, DNAJC5, DNMT3L, DOK7, DOT1L, DPP7, DRAM1, DST, DUSP16, DUSP2, DYSF, DZIP3, EAF2, EBI3, EBP, EIF5B, ELF4, EMC7, EMG1, ENOSF1, ENTPD1, EPX, ERLIN1, ESRRA, EXOSC1, EXOSC4, EXOSC7, F12, FABP5, FAH, FAM107B, FAM124A, FAM174C, FAR2, FARSB, FAT1, FBXO6, FCAR, FCGR1A, FGD4, FKBP2, FLAD1, FLNA, FLOT1, FMNL1, FOSL1, FOXP4, FSCN2, FTL, FUCA2, FUOM, FUT4, FYRD1, G0S2, GADD45A, GAK, GAL, GAL3ST4, GALNT3, GAR1, GAS6, GATA1, GATD1, GCH1, GCN1, GFOD1, GGA1, GGH, GGT1, GHRL, GIPR, GLA, GMIP, GNG5, GNL2, GNPDA1, GOT2, GPATCH4, GPHRA, GPR132, GPR160, GPR25, GPR35, GPR84, GPX4, GRAMD1B, GRB10, GRIN2D, GRIN3B, GRK2, GRK3, GRK6, GRPEL1, GSE1, GSTP1, GTF3C6, GYG1, HDDC2, HGF, HHLA2, HIGD1A, HINT2, HMOX1, HOMER3, HOXD13, HPCAL1, HSPA4L, HSPA5, HSPA9, HTATIP2, HUS1, HYAL3, ICOSLG, ID2, IDH1, IDH3A, IER2, IFI30, IFITM10, IFT57, IKZF3, IL15RA, IL1B, IL1RAP, IL4I1, INAVA, INHBE, INPP1, IQCB1, IRF1, IRS2, ITGAX, JUNB, JUND, KANSL3, KAZALD1, KCNAB2, KCNH2, KCNK5, KCTD13, KDM6B, KIAA1755, KIF21B, KLC2, KLF10, KLHDC4, KRTCAP2, KSR1, L1CAM, LAIR1, LAPTM5, LAT2, LCP2, LFNG, LIMD2, LIMK1, LIN7A, LMTK3, LONP1, LPCAT2, LPO, LRG1, LRMDA, LRP3, LRRK2, LTO1, LTV1, LYAR, LYL1, LYRM4, LYST, LZTS2, MANF, MAP4K2, MAP7, MAPK12, MAPK14, MARCHF3, MARCKS, MBD6, MCRIP2, MCU, MED8, MEF2D, METTL1, METTL26, METTL5, MFSD1, MFSD12, MFSD2A, MGAM, MGAT4B, MGLL, MICAL1, MICOS10, MICU1, MIDN, MIIP, MISO1, MLPH, MLXIP, MMP17, MNDA, MOK, MPP1, MRM1, MROH1, MRPL12, MRPL20, MRPL28, MRPL47, MRPL48, MRPL58, MRPS17, MRPS5, MRPS9, MRTO4, MSRB1, MTARC1, MTG1, MTHFR, MYB, MYBBP1A, MYBPC3, MYDGF, MYEOV, MYL5, MYO1F, MYO1G, MYRF, NAA10, NAA38, NACC1, NACC2, NADK, NADSYN1, NAT9, NAXE, NCF1, NCKAP1L, NDOR1, NDUFA3, NDUFAF3, NDUFB2, NDUFB9, NDUFS6, NDUFS8, NDUFV3, NECTIN1, NEK3, NFAM1, NFATC2, NFE2, NFIC, NFKBIB, NICOL1, NIP7, NME1, NOC4L, NOL6, NOL7, NOP10, NOP16, NOP2, NOPCHAP1, NOTCH1, NOXA1, NR2C1, NSUN5, NXF3, OAZ1, OCIAD2, OCRL, OLIG2, P2RY2, P4HB, PABPC1L, PADI4, PCK2, PCOLCE2, PCYOX1L, PDCD5, PDHA1, PDLIM7, PDZD4, PDZD7, PFDN2, PFDN6, PIGB, PIGC, PIK3CB, PILRA, PIM3, PITPNM2, PIWIL4, PKN1, PLCB2, PLD6, PLEKHA2, PLIN5, PLK3, PLPPR3, PLXNB1, PLXNB3, PNKD, PNP, PNPLA1, POLR1H, POLR2I, POP5, POPDC3, PPCDC, PPP1R14B, PPP1R1B, PPP1R27, PPP1R35, PPP4R4, PPRC1, PRAM1, PRDX5, PRG2, PRG3, PRICKLE3, PRKCZ, PRR7, PRRT4, PRSS57, PRTN3, PRXL2A, PSEN2, PSMA4, PSMD7, PSME2, PTAFR, PTPMT1, PTPN6, PTPN7, PTRH1, PTRH2, PTS, PUM3, PUS1, PWWP2B, PYGL, PYM1, QTGAL, QTRT1, RAB32, RAB33A, RAB37, RAB3D, RAB3IP, RAB43, RAB44, RAB9A, RAC2, RARG, RASGRP2, RBM19, RBM28, RELB, RELT, REPIN1, REPS1, REXO2, RGS16, RHBDF2, RHOU, RHPN1, RILP, RILPL2, RINL, RNASE3, RNASEK, RNASET2, RNF24, RNPEPL1, RPGR, RRAGB, RRP12, RRP7A, RRP9, RRS1, S100A8, S100A9, S100P, S1PR3, SAMD10, SBNO2, SCNN1D, SDF2L1, SEC11C, SEL1L3, SELPLG, SEMA4A, SERHL2, SERINC2, SERPINB1, SERPINB10, SFXN4, SH2D4B, SH3BGR, SH3BGRL3, SH3BP1, SH3BP2, SH3GLB2, SHISAL2A, SIPA1, SIRPA, SKIL, SLAMF8, SLC15A2, SLC16A3, SLC22A31, SLC22A4, SLC22A5, SLC25A10, SLC25A13, SLC26A2, SLC26A8, SLC29A1, SLC35B1, SLC35D4, SLC36A1, SLC38A10, SLC38A12, SLC38A5, SLC38A7, SLC39A3, SLC40A1, SLC43A1, SLC45A4, SLC48A1, SLC51A, SLC5A6, SLC75A1, SLC7A11, SLC8B1, SLCO4A1, SLIRP, SLPI, SLX9, SMIM3, SMPD2, SMPDL3B, SPG21, SPI1, SPN, SPNS1, SPRN, SPRYD3, SPSB2, SQSTM1, SREBF1, SRGN, SRM, SRPRB, SSBP1, SSR4, STEAP3, STK11, STXBP5, SUCO, SULF2, SURF6, SUSD3, SYCP2L, SYK, SYNGR2, SYNPO2, SYTL1, TAF1C, TALDO1, TAP2, TARP, TASL, TAX1BP1, TBC1D1, TEAD3, TEDC1, TELO2, TENT5A, TET1, TEX2, TGM3, THEMIS2, THOC7, THYN1, TIMM10, TIMM8B, TKT, TMBIM4, TMC6, TMC8, TMCO4, TMEM119, TMEM147, TMEM156, TMEM205, TMEM208, TMEM240, TMEM259, TMPRSS4, TMX2, TNFAIP2, TNFAIP8, TNFRSF8, TNS2, TOGARAM2, TP53I3, TP53RK, TRABD, TRAF3, TRAPPC14, TRAPPC5, TRIB1, TRIB3, TRIM11, TRIM14, TRMT1, TRUB2, TSPAN14, TSPAN32, TSPAN4, TTC7B, TTN, TYMP, UCHL1, UCN2, UGGT2, ULK1, UNC13D, UNKL, UPF3A, UPP1, UQCC2, USP15, UTP15, UVSSA, VARS1, VARS2, VAV3, VCX, VEGFA, VENTX, VILL, VIT, VRK1, VSIG4, VWF, WDR46, WDR75, WDR81, WNT7B, YARS1, YIF1A, YIF1B, ZBTB7A, ZC3H12A, ZDHHC3, ZFPM1, ZGPAT, ZNF414, ZNF438, ZNF44, ZNF593, ZNF692, ZNF740, ZNF746, ZNF768, ZNF778, ZNG1A, ZNG1F, ZNRD2

Column: ADVS-12-2502740-s001.xlsx-NB-4_DEGs-Unnamed_3
Genes (938): ABCA1, ABCB10, ABHD16A, ABHD4, ABI2, ABR, ABRAXAS1, ABTB1, ABTB2, ABTB3, ACE, ACOX2, ACSF2, ADAMTS10, ADAMTS15, ADAMTS2, ADCY6, ADCY7, ADCY9, ADGRE2, ADI1, ADM, AFF3, AGAP1, AGRN, AHDC1, AHNAK, AHR, AK4, AKAP13, AKNA, ALDH2, ALDH9A1, AMIGO1, AMN1, AMPD2, AMZ1, ANGPT1, ANGPTL2, ANKH, ANKRD27, ANKRD35, ANO6, ANO8, ANXA1, ANXA2, ANXA5, ANXA6, ANXA8, ANXA8L1, AP1M1, AP1S1, AP2M1, APAF1, APBB1, APLN, APOBEC3G, AQP3, AQP5, ARHGAP18, ARHGAP21, ARHGAP25, ARHGEF17, ARHGEF3, ARHGEF4, ARID3B, ARID5B, ARK2C, ARL3, ARRB2, ASIC1, ASMTL, ASPH, ATG9A, ATL1, ATP1A3, ATP1B1, ATP2B1, ATP2B4, ATP6V1G2, ATXN1, AUTS2, B4GAT1, BAIAP3, BAZ2A, BCL11A, BCL2, BCL7A, BCL9L, BCR, BEND5, BEX1, BHLHE41, BIN1, BIN2, BMF, BNIP3, BNIP3L, BPHL, BRPF1, BTG1, BTN3A3, C12orf75, C20orf203, C2orf72, CACNA1E, CACNB4, CALCOCO1, CALM1, CAMK1D, CAMK2D, CAPG, CAPN1, CAPN2, CAPNS1, CARD19, CARD8, CASKIN2, CASP7, CASS4, CATSPER1, CBR3, CBX2, CBX5, CBX8, CCDC3, CCDC69, CCDC74A, CCNA1, CCNG2, CCR1, CCR2, CCR7, CCSAP, CD248, CD300A, CD300C, CD3G, CD4, CD44, CD53, CD72, CD79B, CD86, CD99, CDC42BPB, CDC42EP3, CDC42SE1, CDCA7, CDCP1, CDK18, CDK19, CDKN1A, CDKN1C, CDKN2C, CDKN2D, CECR2, CELF2, CELSR2, CEP170, CEP19, CERS4, CHAT, CHST13, CHST2, CLEC2D, CLIC1, CLIP1, CLIP2, CLSTN1, CLU, CMPK2, CMTM3, CNIH3, CNNM4, CNR2, COL15A1, COL5A1, COL6A1, COL6A2, CORO1C, CPAMD8, CPPED1, CREBBP, CRISPLD2, CRYBG3, CSRNP1, CST3, CTDP1, CTDSP1, CTDSP2, CTHRC1, CTNNA1, CTSB, CTSF, CTSS, CTSW, CYB561, CYB561A3, CYP1B1, CYP2E1, CYP2W1, CYRIA, CYSLTR1, CYTH3, CYTL1, DAB2IP, DACT3, DAP, DBNDD1, DDAH2, DENND2B, DENND5B, DES, DGKE, DHCR24, DIAPH1, DIXDC1, DLG4, DLG5, DLL1, DLX4, DMPK, DMWD, DNAAF9, DNAJB2, DNAJC18, DNASE2, DNM1, DNMT3B, DOCK11, DOCK8, DOK4, DPEP2, DPYSL2, DRC10, DRC8, DSE, DUSP10, DUSP3, DUSP5, DUSP6, E2F2, E2F8, EBF3, EBF4, ECE1, EFEMP2, EFHC2, EHD2, ELF1, ELFN1, ELK1, ELK3, EMILIN2, EMP1, ENC1, ENO2, EPB41, EPB41L1, EPHA1, EPHB3, EPHB4, EPHX1, ERBIN, ERRFI1, ERVH48-1, ESPN, ESYT1, ETHE1, ETV4, EVI2B, EVPL, EXT1, F3, FAM114A1, FAM131B, FAM217B, FAM43A, FAM8A1, FBXL14, FBXL3, FCGBP, FCGR2A, FCGR2B, FCGR2C, FCHSD2, FFAR4, FGD3, FGFR1, FGFR4, FGFRL1, FHL1, FHOD1, FKBP9, FLNB, FLNC, FLT1, FLT3, FLVCR2, FMNL3, FOSL2, FOXO1, FOXO3, FOXO4, FOXO6, FSCN1, FUCA1, FUT1, FUT8, FZD1, FZD2, FZD7, GAB2, GABRD, GALNT12, GALNT9, GARRE1, GAS2L1, GATA3, GBP2, GCHFR, GCNT1, GCNT2, GDPD5, GLIPR1, GLIPR2, GLIS2, GLIS3, GNA12, GNA15, GNAS, GNB5, GNG2, GOLGA8G, GPAT3, GPR146, GPR153, GPR162, GPR55, GPR68, GPRC5C, GPSM3, GRN, GSG1, GSN, GSTM2, H2BC5, HACD1, HAPSTR1, HAVCR2, HBP1, HDAC5, HDC, HECW2, HELZ, HES1, HES2, HEXB, HHEX, HIF1A, HK1, HK2, HLA-E, HLX, HMGCR, HMGCS1, HOOK3, HOXA4, HOXC10, HOXC8, HR, HS3ST3A1, HS3ST3B1, ICAM4, IDS, IFFO2, IFI16, IFIT2, IFIT3, IGBP1, IGDCC4, IGFBP2, IGFBP4, IGFLR1, IGSF3, IGSF8, IGSF9B, IL10RA, IL17RE, IL1R1, IL1RN, IL2RB, IL6R, IL9R, INF2, INPP5D, INTS6, IQGAP1, IQGAP2, IQSEC2, IRAG1, IRF5, IRF8, IRS1, IRX3, ITGA11, ITGA6, ITGA7, ITGB1, ITM2A, ITM2B, ITM2C, ITPKA, ITPR3, ITPRIPL2, IZUMO1, JCAD, JUP, KANK1, KANK2, KCNE3, KCNG1, KCTD1, KCTD11, KCTD15, KCTD7, KIAA0513, KIF13A, KIF3C, KIFC1, KIFC3, KIRREL3, KLF13, KLF15, KLF2, KLF4, KLF6, KLHDC8B, KLHL24, KLHL25, KLHL30, KLHL6, KMT2E, KREMEN1, KRT81, KRT86, LAMA5, LARGE1, LASP1, LATS2, LCN10, LCN6, LDLRAP1, LGALS3, LHFPL6, LHX6, LILRA1, LILRA2, LILRB4, LIMS2, LIX1L, LMBR1L, LMNA, LMNB1, LOC728392, LPAR4, LPAR5, LPAR6, LRCH1, LRP4, LRRC8A, LRRC8C, LTK, LUZP1, LYN, LYPD6, LYPD6B, LYSMD2, MACF1, MAFA, MAFB, MALT1, MAML3, MAP1A, MAP2K1, MAP3K1, MAP3K6, MAPRE2, MARCHF8, MARK4, MASTL, MAX, MBD5, MBNL3, MBOAT7, MC1R, MCAM, MCF2L, MCM7, MCMBP, MCTP2, MDGA1, MEF2A, MEX3A, MEX3B, MFAP4, MFHAS1, MGAT1, MGAT3, MGST3, MICAL2, MILR1, MKI67, MLLT3, MMP19, MMP2, MMP25, MMRN2, MPIG6B, MPRIP, MRGPRE, MRGPRF, MTMR4, MTSS1, MTUS1, MXRA7, MYBL2, MYD88, MYH9, MYL6B, MYLIP, MYO1C, MYOF, N4BP2, NAAA, NAB2, NARF, NCAM1, NCOA3, NDRG3, NEDD4L, NEK7, NFATC4, NFE2L2, NHSL2, NIBAN2, NKX3-2, NLGN2, NLRP1, NOA1, NOG, NOL4L, NPAS2, NR1H3, NR2F1, NR3C1, NRARP, NREP, NRM, NRN1, NRP1, NRSN2, NSMF, NT5DC2, NXN, NYNRIN, OLFML2A, OSBPL11, OSBPL8, P2RX7, PACS1, PACSIN2, PALM, PAM, PARP4, PARVG, PC, PCED1B, PCYOX1, PDCD4, PDE4A, PDE6G, PDK1, PDLIM2, PDP1, PEA15, PFKFB3, PGBD5, PGK1, PHLDA1, PHLDB1, PI4K2A, PIAS3, PIGX, PIK3AP1, PIK3C2B, PIK3IP1, PIM1, PIP4P2, PITPNC1, PJA1, PJA2, PKDCC, PKIG, PLA2G15, PLAUR, PLCH1, PLD2, PLEC, PLEKHG3, PLEKHG5, PLEKHO1, PLIN2, PLOD1, PLP2, PMP22, PNMA1, PNRC1, POU2F2, PPFIA4, PPP1CA, PPP1R16B, PPP3CA, PRAG1, PRDM8, PRELID2, PRF1, PRKAG2, PRKCB, PRKCE, PRMT2, PROC, PRPH, PRR36, PRXL2B, PSD3, PSIP1, PTCH1, PTGFRN, PTK7, PTMS, PTPN13, PTPN14, PTPN3, PTPRC, PTPRE, PTPRF, PUDP, PXDN, PXN, QKI, RAB15, RAB27B, RAB38, RAB6B, RAB7B, RAB8B, RACGAP1, RAP1B, RAP1GAP2, RAP2A, RAP2C, RASA3, RASGRF1, RASGRP4, RASIP1, RASSF5, RB1, RBFOX2, RBP4, RCBTB2, RCOR2, REEP2, RESF1, REST, RFC1, RGS2, RGS3, RHBDF1, RIC1, RNF125, RNF130, RNF149, RNF19B, RP2, RRAS, RRM2, RSAD2, RTKN, RTL5, RTN4R, RUNX1, RUNX3, S100A10, S100B, SASH3, SATB1, SBF1, SBK1, SCART1, SCPEP1, SEC14L1, SEC22C, SEMA3G, SEMA6C, SEPTIN10, SEPTIN6, SEPTIN9, SERPINE1, SERPINE2, SERTAD1, SETD7, SGK1, SH2B2, SH3BP5, SH3GLB1, SH3KBP1, SH3PXD2A, SH3PXD2B, SH3RF1, SH3RF3, SH3TC1, SHANK1, SHISA2, SHKBP1, SIDT2, SIGLEC5, SIGLEC6, SIPA1L3, SIRPB2, SIRPG, SIX3, SLA2, SLC12A7, SLC16A2, SLC1A4, SLC23A1, SLC24A3, SLC25A23, SLC25A40, SLC27A1, SLC27A3, SLC27A6, SLC2A1, SLC2A3, SLC31A2, SLC35E4, SLC35F6, SLC37A3, SLC44A2, SLC45A3, SLC6A8, SLC71A1, SLCO4C1, SLFN11, SLFN12, SLFN5, SMAD4, SMAD6, SMAGP, SMARCA2, SMARCD1, SMIM14, SMIM24, SMPD1, SMURF2, SNAI1, SNTB1, SNX30, SOCS1, SORBS3, SORL1, SOX18, SP110, SP3, SP4, SPACDR, SPATC1L, SPEG, SPINDOC, SPINT1, SPNS2, SPRED1, SPRY1, SPRY2, SPRY4, SPTB, SQLE, SRGAP2B, SRGAP3, SSBP2, SSBP3, SSH1, ST3GAL5, STAB1, STAG1, STAG2, STARD4, STARD8, STARD9, STIM2, STK10, STK17B, STK24, STK32B, STK40, STMN3, STRA6, STS, STX2, STX6, SUCNR1, SUFU, SUN2, SYNE3, SYNGR1, SYNJ2, SYNPO, SYNPO2L, SYT11, SYTL3, TAB1, TAB2, TAF9B, TAMALIN, TAP1, TBC1D24, TBC1D30, TCN2, TCP11L2, TDRD15, TENT5C, TESK1, TGFB1I1, TGFBR1, TGFBR2, TIMP2, TIPARP, TIPE1, TK1, TLR1, TLR6, TMCC2, TMEM116, TMEM121B, TMEM131L, TMEM158, TMEM243, TMEM65, TMEM71, TMPO, TMSB10, TMT1A, TMX4, TNFRSF10D, TNFRSF1B, TNFRSF25, TNFRSF4, TNFSF14, TNN, TOP2A, TOX2, TP53I11, TPM1, TPM4, TPST2, TRAF1, TRAF3IP3, TRAM2, TRANK1, TREM1, TRIB2, TRIM38, TRIM5, TRIM56, TRIM8, TRPV2, TSC22D1, TSC22D3, TSC22D4, TUBA1A, TUBA1B, TUBA8, TUBB3, TUBB4A, TWF1, TYMS, TYRO3, UBASH3B, UBTD1, UBTD2, UHRF1, UNCX, USP18, USP3, USP35, UTRN, VASN, VGF, VIM, VWA7, WASF1, WASHC4, WDFY1, WDR54, WWC3, WWOX, XIRP1, YPEL1, YWHAZ, ZBED6, ZBTB18, ZC3H12D, ZCCHC24, ZDHHC14, ZEB2, ZFP1, ZFP36, ZFP36L1, ZFR2, ZFTA, ZFYVE28, ZNF175, ZNF217, ZNF219, ZNF395, ZNF436, ZNF467, ZNF618, ZNF703, ZNF710, ZNF792, ZNF821, ZNRF1, ZXDC, ZYG11B, ZYX

Column: ADVS-12-2502740-s001.xlsx-NB-4_DEGs-Orpiment_vs_NaOH
Genes (87): AGTRAP, ANXA3, ARHGAP45, ARHGAP9, ATF5, ATG16L2, AZU1, BPI, CABYR, CACNA2D4, CC2D2A, CCDC200, CCL2, CD38, CEBPB, CEBPE, CEBPZOS, COL9A2, CORO2A, CPM, CRYGS, CXCL10, CXCL8, CXCR4, DACH1, DEFA3, DEFA4, DHRS9, DNAH17, DNAH3, DRAM1, DUSP16, ECM2, FCAR, FGR, FITM2, GGT5, GNPDA1, GOLGA8B, GPR84, GSE1, HFM1, HGF, IFT57, IKZF3, IL1B, ITGAX, KCNH2, KIF21B, KLHL41, LPCAT2, LRG1, LRRC46, LRRK2, MYRF, NCF1, NDRG4, OGN, OXLD1, PDE4B, PPP2R3A, PRAM1, PRG2, PRTN3, RAB44, RASGRP2, S100A9, S100P, SERPINB1, SH3BGRL3, SIRPA, SLC22A4, SLC2A6, SRGN, SYNPO2, TARP, TENT5A, TMC6, TMC8, TNFAIP2, TTC21A, TTN, UPP1, VILL, WNT7B, ZNF280C, ZNG1E

Column: ADVS-12-2502740-s001.xlsx-NB-4_DEGs-Unnamed_5
Genes (122): ACE, ADCY9, AFF3, AGRN, AHNAK, ANGPTL2, ANXA1, ANXA2, AQP3, ARHGAP18, BHLHE41, BNIP3L, CAMK1D, CAPN2, CCDC69, CCNA1, CCR2, CD53, CDKN1C, CLIP2, CMPK2, CYP1B1, CYRIA, CYSLTR1, CYTL1, DBNDD1, DIAPH1, DNASE2, DPYSL2, DUSP6, EBF3, EFHC2, EMP1, ENC1, EPHA1, F3, FCGR2A, FFAR4, FLT1, FLT3, GALNT12, GLIPR1, GNB5, GNG2, GPRC5C, HECW2, HELZ2, HES1, HEXB, HLX, ICAM4, IDS, IFI16, IFIT1, IGFBP4, IL1RN, IL6R, IQGAP2, IRF8, IRS1, ITGA11, ITGA7, JUN, JUP, KLF13, KLF6, LHX6, LRRC8C, LYPD6, MAML2, MICAL2, MMP14, MPIG6B, MTUS1, NAB2, NIBAN2, NT5DC2, OAS1, OAS2, OSBPL11, PDE4A, PGBD5, PIK3C2B, PLAUR, PLEKHG5, PPP1R16B, PRF1, PRXL2B, PTPN3, RAB15, RAP1GAP2, RNF130, RTN4R, SAMD9, SERPINE1, SH3PXD2B, SH3TC1, SLA, SLC16A2, SLC27A3, SLC2A3, SLC35E4, SLC44A2, SOCS1, SPATC1L, SPRY4, STAB1, STK17B, TAMALIN, TGFBR2, TMX4, TNFRSF4, TPM4, TPSAB1, TRIB2, TRPV2, TUBA8, TUBB3, VIM, XYLT1, ZFP36L1, ZNF395

Column: ADVS-12-2502740-s001.xlsx-Jurkat_E6_1_DEGs-Arsenic_Trioxide_vs_NaOH
Genes (207): AADAT, ABCA7, ABCB6, ABCC10, ABCC5, ABCD4, ADAMTS17, ADGRB2, ADI1, ADM, ALKBH6, ALPK1, AMY2B, ANO8, AP4B1, AP5Z1, ARHGAP25, ARHGAP33, ASF1A, ATAD3B, ATG2A, ATG4B, ATP6V1H, BLOC1S2, BMP10, BRD8, CA8, CACNB4, CBFA2T3, CCDC88B, CCNT2, CD1B, CD1C, CD1D, CD59, CD72, CD99, CENPT, CES3, CFTR, CHMP4A, CIAO3, CLCN6, CLCN7, CLN5, COCH, CPA4, CPS1, CRIP1, CTSD, DAAM2, DHFR2, DRC4, DYNC1LI2, ECHS1, FBXL5, FGD3, FGF9, FMO4, FTH1, FTL, GABARAPL1, GAK, GBP1, GBP5, GCLM, GEN1, GGT7, GIGYF1, GLB1L3, GOLGA8B, GSTP1, HCLS1, HDAC10, HES7, HKDC1, HSF4, ID1, IFI35, IFI44, IFRD1, IGFLR1, IL7R, INPP5D, INPPL1, IZUMO1, IZUMO4, KDM3A, KIFBP, KLF10, LAMP1, LGALS3BP, LGALS8, LPXN, LRP11, LRP12, LRRC1, LY6G5B, MAL, MAP1A, MAPK8IP3, MELTF, MIS12, MLLT11, MME, MOK, MT2A, MYO15B, MYO18B, MYO7B, NAA40, NADSYN1, NDOR1, NFATC2IP, NKTR, NMI, NOTCH3, NQO2, NUMBL, NXF3, OSBPL5, OSBPL7, OSGIN1, P2RY10, PABPC1L, PACS2, PBXIP1, PCSK4, PDE11A, PDGFC, PEX5L, PHYH, PHYKPL, PIDD1, PILRB, PITPNM2, PLA2G6, PLAA, PMEPA1, PPP1R1C, PRDX2, PRMT2, PTCRA, R3HCC1L, RAD9A, RAG1, RASAL3, RASIP1, RHBDD3, RUBCNL, RUSC1, RXRA, SARAF, SCAMP5, SCART1, SETDB2, SEZ6L2, SH3TC1, SLC26A1, SLC43A2, SLC48A1, SLC7A11, SLIT1, SNAPC4, SQSTM1, STK36, STYXL1, SVEP1, SYN1, TBK1, TCF25, TEX19, TFDP2, THEMIS, TLR7, TMEM131L, TMEM175, TMEM234, TMEM79, TP53, TPCN2, TRAT1, TRO, TRPC5OS, TRPM5, TSC2, TUBB3, UBE2C, ULK1, UNKL, UPF3A, UPP1, VNN2, WDR45, ZBTB40, ZMYND8, ZNF160, ZNF211, ZNF248, ZNF296, ZNF33A, ZNF44, ZNF512B, ZNF737, ZNF831, ZNG1B, ZSCAN5A

Column: ADVS-12-2502740-s001.xlsx-Jurkat_E6_1_DEGs-Unnamed_1
Genes (229): ABLIM1, ABTB3, ACLY, ACTN1, ADA2, ADCY1, ADD2, AFAP1, AGO1, AIF1L, ALDH1A2, ANXA1, ARHGAP19, ARHGAP30, ARHGEF4, ARID5B, ARRB1, ASNS, ATF3, ATP2B4, ATP7B, B4GALT5, B9D1, BATF3, BCL2, C12orf75, C1QL1, CAB39L, CALM3, CARD11, CCDC85B, CCND3, CCNF, CCR4, CD48, CD69, CD82, CEBPE, CHI3L2, CHST11, CHST2, CHSY1, CLIP2, CMIP, CMTM4, CMTM8, COL9A3, CORO1A, CORO2A, COTL1, CPT1A, CTDSP1, CYB561A3, DAB2, DENND11, DIAPH1, DNMT3B, DOCK10, DOCK9, DOK2, DTX1, DYNLL2, EEIG2, EGR1, EPAS1, ETS1, ETV5, ETV6, F12, FAIM2, FAM78A, FASTKD4, FBXO36, FEM1A, FGFR1, FILIP1L, FZD7, GALNT14, GAS7, GATA3, GCNT1, GNG7, GPD1L, GPR68, GPX1, GZMA, H1-10, H1-2, H2AC25, H3C4, H4C9, H6PD, HCK, HIVEP2, HLA-B, HLA-C, HLA-E, HS6ST1, IER3, IFFO2, IGFBP2, IL10RA, INSYN2B, IQGAP2, ITGA4, ITGA5, ITK, ITM2C, ITPR1, JARID2, JCAD, KBTBD11, KCNA6, KCNH2, KIF21B, KLHL29, KRT1, LCP2, LDLRAP1, LRIG1, LRRFIP1, MAPKAPK3, MCM7, MED12L, MFHAS1, MGAT5, MID1IP1, MIDEAS, NDST1, NEURL1B, NLE1, NLRC3, NLRC5, NOP14, NXPH4, ORAI2, P2RY8, PALD1, PDE4A, PDE9A, PECAM1, PER2, PIK3CA, PIM2, PLCH1, PLEKHM3, PLXNB2, PLXND1, PNPLA3, PODXL, POU2F1, PPM1H, PPP1R16B, PREX1, PREX2, PRKAB1, PRKCH, PRKD2, PROSER2, PRR11, PRR14L, PSAT1, PTP4A3, PTPRF, RAB11FIP1, RAB11FIP4, RAB37, RAB3D, RAB3IL1, RAB8B, RASA3, RASD2, RASSF5, RETN, RFLNB, RGMA, RGS14, RHOC, RHOG, RPRML, RUNX3, S1PR2, SAPCD2, SELENON, SEMA4C, SEPTIN3, SFT2D1, SH2B3, SH3PXD2B, SH3RF3, SLA, SLC2A4, SLC40A1, SLC44A1, SLC7A1, SLC7A8, SMAD6, SOCS7, SOX8, SPRED1, SPRED2, SREBF2, STAT5A, STT3B, TEAD3, TERT, TESMIN, THEM6, TJP3, TLE2, TMED3, TMEM109, TMEM229B, TMEM268, TNFRSF8, TOX, TOX2, TRARG1, TSPOAP1, VAV3, VKORC1L1, XBP1, YBX3, ZFP69B, ZHX3, ZNF462, ZNF521, ZNF652, ZNF821

Column: ADVS-12-2502740-s001.xlsx-Jurkat_E6_1_DEGs-Orpiment_vs_NaOH
Genes (145): ACADVL, AHSA1, AKR7A2, ANXA9, AURKAIP1, C1orf35, CABP1, CACTIN, CAPG, CCDC12, CCDC124, CD63, CD82, CDC37, CEP131, CFL1, CHCHD6, CHLSN, CIAO2B, CLTB, CNN2, CNPY3, COX5B, CRIP1, CTXN1, CUEDC2, CYBA, DDRGK1, DNPH1, DRAP1, DTX4, EDF1, EIF3G, EIF4EBP1, ERP29, FIS1, FKBP2, FKBP8, FUS, GAMT, GIPC1, H1-10, HAGH, HCLS1, HDGFL2, HIRIP3, HLA-A, HNRNPA1, HNRNPAB, HSPB1, IFI27L1, IGFBP2, INPP4B, ITM2C, KIRREL2, LENG1, LIMD2, LIME1, LSM7, MAF1, MAGOH, MAP7D1, MEA1, MOGS, MPP2, MRPL23, MRPL24, MRPL28, MRPS26, MRPS34, MYDGF, MYL6B, MZT2A, MZT2B, NDUFA13, NDUFS6, NEDD8, NFKBIL1, NHP2, NME4, NOP53, NTMT1, NUDC, NUDT1, OST4, PABPN1, PARK7, PDAP1, PFDN2, PFDN6, PHGDH, PIN1, PMVK, POLR2E, POLR2L, PPDPF, PPM1G, PPP1R14B, PQBP1, PRDX5, PTPRCAP, RABAC1, RAC3, RALY, RNF187, RPL11, RPL27A, RPL36, RPL36AL, RPL37, RPL38, RPL8, RPS2, RPS25, SART1, SEZ6L2, SF3A2, SLC25A6, SLX9, SNRNP35, SNRNP70, SNTA1, SORBS3, SPAG4, SRSF9, SSNA1, STUB1, TAF15, TEX19, THOC3, TMSB10, TNNT1, TOMM40, TRIR, TRMT112, TSR2, TXNDC5, UBALD2, UPP1, UQCRH, WDR18, WDR74, XRCC1, YBX1, ZNF428

Column: ADVS-12-2502740-s001.xlsx-Jurkat_E6_1_DEGs-Unnamed_5
Genes (19): ANKRD36, CCDC14, CCDC39, CERKL, CSNK2A3, EPM2AIP1, HNRNPU, LTBP2, LUC7L3, MICU3, MTCP1, NPHP3, PABIR3, PAXBP1, PFDN4, SYCP2, TTC14, ZFC3H1, ZRANB2
